Paper: PMC5946033 (part 1 of 2)
Gene lists read by software from the paper's tables and supplementary files (Rummagene). Names were converted to human gene symbols, whatever the organism studied; row order is not kept.

Column: Table_8.xlsx-Sheet1-GeneID; Table_8.xlsx-Sheet1-geneSymbol
Caption: Click here for additional data file
Genes (191): RAD23A, CDC16, PSME1, PPIL2, SPIN2B, CSTPP1, SRSF2, ARMH3, GBA2, CCT8, SRRT, PLEKHM2, MRPS12, TMEM41B, UNC13D, LARP1B, ATP5IF1, PSMC6, ANO9, TMEM205, VILL, TSSC4, RECQL, NFRKB, BSDC1, UBE2Q1, POLE2, ZWINT, SETD6, RELL2, BAG6, PTPN22, PHYKPL, CTNNB1, DMXL1, MRPL52, NIFK, ZFP36L1, ATXN2L, VSIG4, AMBRA1, CDC25B, ENG, MCM7, C2CD5, DERL3, CREBZF, MAPKAPK2, EDEM2, PPM1M, NAP1L1, HFE, TRIM5, SPCS1, LRTOMT, U2AF1L4, BICD2, FAABTP, CAPN12, OXLD1, PRKD2, GSTK1, MMS19, MSL3, STXBP2, SPNS1, ANXA1, ZFAND2B, KAT2B, CCL4L2, TRIM13, NUP43, HOXA1, GRIPAP1, FCHSD1, NDUFA2, DET1, PHPT1, ULK3, STX4, NDUFB4, CDK5RAP3, ENOSF1, CASP1, NPRL2, RABGGTA, DNAJB12, SEPTIN4, PDE4D, FCHO1, USP20, HMGN3, SLC30A7, MGRN1, TDG, NAPRT, HNRNPA3, SNRNP70, TTLL3, NFKB2, RANGRF, PRR5, VPS28, TRMT2A, PML, NIPBL, MUTYH, DKC1, TMED4, MPIG6B, METTL13, NR2C2AP, C11orf98, PTGER2, PAFAH1B3, TAF1C, HNRNPH1, MAP4K2, ZNHIT6, TMEM175, AP2A2, IFT172, PSMD11, HDAC5, UBE2B, CCNG1, BET1L, SF3B1, WDR45, SUZ12, TTI2, ARHGEF7, CRYZL1, GLYCTK, BTN3A2, MAF, KMO, ADCK5, KAT8, CIAO2B, P3H1, SAT2, CWC25, DNHD1, RPN2, ECH1, UFM1, NPRL3, SKP1, REC8, SLC44A2, POU2F2, DNPH1, VASP, VAMP4, AP1G2, NEDD8-MDP1, SRSF8, HDAC8, DHRS12, ZNF154, SAMD8, PER3, ZNF821, SRSF1, SYTL3, SLC46A3, CPT1B, SAMD9L, RPUSD3, TMC8, THUMPD1, ZBTB35, NECAB3, RIOK1, RBBP7, METTL17, TSTD1, PLEKHG2, CAPRIN2, HLTF, BIN2, MRPS21, LUC7L3, THOC6, CUTA, RMC1, SETD4, MOGS, SAT1, FUS

Column: Table_6.xlsx-Sheet1-GeneID; Table_6.xlsx-Sheet1-geneSymbol
Caption: Click here for additional data file
Genes (607): GLMP, CDK10, ADAM22, SNX19, PGS1, PCK2, U2AF1L4, DNTTIP1, PPP6R3, STK36, FDPS, TUBGCP4, CEMIP2, TM6SF1, OPA1, SF1, SCRN2, YTHDF2, PLEKHA8, UGGT1, RNF166, TACC1, ZBTB48, DHX9, SLC39A11, CELF2, CAMK2D, UBA7, SLC30A7, SERPINB6, PACRGL, RBM10, DNAJC16, TOP6BL, ZNF30, CHTF18, TBC1D7, THTPA, TTC31, GTF3C3, SEC14L1, WDR62, WDR53, PRSS21, MAPKAPK5, DVL1, ZRSR2, FN3KRP, CUTA, CD37, CREB3L4, SPIN1, DIDO1, CNST, OXLD1, WHAMM, OFD1, ADPGK, APEH, ACAT1, NEURL4, TRIM5, DNAI2, DNAJB2, TTC3, CENATAC, ACTMAP, SDR39U1, CORO2A, ABCB8, STARD4, CYB561D2, ITGB2, PCMTD1, WDR4, ANKRD28, TNFSF14, RPL17, PDLIM2, DHRS1, UHRF2, TSPAN32, POGLUT1, SLC35A1, PARP14, TOMM40, NRBF2, YIPF5, UFD1, MBTPS1, HM13, CHD3, ZNF202, UPRT, ZC3H11A, YDJC, PIGG, CCDC32, CNTRL, ARIH2, DAPK3, USP21, RSAD1, MACROH2A1, IL11RA, MKNK1, TRMT1, KDM3A, POLM, PDCD4, SELENOO, BRWD3, PNPLA8, CCDC77, CNBP, PRPS2, BTN2A2, PLEKHB2, NCBP2, POLR2F, ZNF554, RFX1, SLAIN1, NPEPPS, GALT, MRPL55, SOAT2, TTC17, GCAT, NEMF, GIN1, PAXX, TSN, TAX1BP1, KLC4, SCAP, TIMCC, ZSCAN26, MAP3K4, INCENP, ZNF34, ILKAP, ZFP90, ZNF611, ATP11B, HERC1, GON4L, C5orf22, ZNF550, ATP7A, CASP8, SESN2, BUD23, ZBP1, ABCC10, HNRNPH3, LAX1, TRIM3, HMGA1, FASTKD2, TYW5, CCDC66, EDEM2, PIBF1, MECR, PKP4, CORO1A, TLE3, B4GALT4, N4BP2L1, KRIT1, SMAP1, TMEM134, LLGL2, SLC20A1, CMTR1, NLRC5, DGKE, LIN7B, TSEN15, POMT1, HLA-E, ZMYM3, SRSF1, SLC38A1, CABIN1, DDX56, TUBG2, ANKIB1, CRAMP1, MRPL18, RASA2, EHMT2, P3H1, PIK3AP1, RMC1, CASP8AP2, DCTD, NOLC1, RNASET2, CNOT8, CMC1, NDUFAF6, FHOD1, CCDC138, PRPF38B, ARL6IP6, FBXO9, MBD4, SUMF2, KIF19, CARD11, CCDC7, LINS1, SNX14, MRPS14, ANAPC16, ANKZF1, AP5S1, MIGA2, PCNX4, DROSHA, SHC1, CEP95, ITGA5, ASPSCR1, MAT2A, NOL6, MTRFR, INTS2, ANAPC4, HP1BP3, BANP, NF2, RGS9, GTF3A, SPEF2, POLD4, DPP3, RBM41, RCAN3, HACL1, PPIH, MYL12A, TMCO1, FCHO1, ACSL3, TUBG1, PLEKHA1, OTULIN, ACTR3C, TANGO2, CEP192, OMA1, IFTAP, DDX19A, FAN1, PAK2, C6orf136, SCMH1, CEP57L1, FCRL3, CSPP1, FZR1, TBC1D25, DGLUCY, PRMT7, JKAMP, TMEM161A, UPP1, RAD9A, AFG2B, ZNF79, PCBP2, C15orf40, TNRC6C, ERCC1, METTL23, UTP14A, LST1, RNF126, TSLIG1, APEX1, WDR26, S100A6, TCEAL3, RPS11, ADAMTSL5, CHMP7, IRF3, MYL6, TUBGCP5, VCF2, GPAT2, TRRAP, OARD1, MTFR1L, BUB3, STAT6, SIKE1, TBC1D23, PLEKHN1, PDE6B, ENTPD4, FCRL6, UBL7, SH3KBP1, TDG, TADA2A, ZNF302, IKZF2, DEDD, MYO1G, TSC2, PAN2, ZNF37A, LTAP1, MTRES1, NFATC2IP, TRAPPC6A, FAM120B, KRABD4, SWT1, RNASEK, TCTN1, SEC23B, REV1, LSM1, HNRNPH1, TMEM94, ZNF266, TECPR1, RB1CC1, AIRIM, ADPRM, DNASE1L1, CCDC14, DMPK, NAP1L1, PIAS3, AKAP9, ANKRD6, GAPVD1, NUP50, ICAM2, TUG1, NDUFAF7, NPLOC4, TCEAL1, INTS6L, PI4KA, NUDT22, MRE11, ITFG1, AAR2, PDE8A, PKN2, TMEM175, CHST12, ATOSA, RBMS1, AGTRAP, IDNK, RANBP3, DUS4L, TBC1D10C, KMT2C, CDK5RAP1, LCMT1, MRPL20, VRK2, ALG11, NIPA2, RPP14, TRPV2, NCBP1, CHD1L, LYRM2, HAUS5, AFAP1L2, SETD5, ATG4A, FASTK, SUGP2, SAP30BP, WBP1, JARID2, ERAP2, UBA5, P2RX4, TRMT10B, HMBS, TXNRD1, TFAM, TMEM106C, CBFB, XRRA1, SH2B1, SNRPN, DCAF5, ACBD5, PCM1, RIOX2, GIMAP2, DNMT1, GNPAT, ST3GAL3, RHOT2, NAA35, TM2D2, GANAB, PPP2R5C, CCDC18, CBLB, TIA1, ZNF518A, MDM4, RPS6KB1, TBC1D22B, NUP98, NAA60, CXCR3, CDV3, HMOX2, SPG7, FKBP8, NFS1, ARMCX5-GPRASP2, GALK2, KLC1, EIF1AD, CEP295, ITPR3, HDAC6, PCMT1, RPAIN, ZCCHC2, INO80E, HEATR1, TEX10, MRPL11, BLTP1, YIF1B, CIRBP, TMCO6, ZFC3H1, ALG9, ZNF827, CCDC91, ARSA, DDB2, MED12, FBL, CHUK, TRIM22, CRK, HERPUD1, COX14, SLC50A1, POLL, CPSF2, WDR83, FEZ2, RPS6KB2, SLMAP, PPCS, CAPZA1, ATG2A, ACTL6A, ENY2, CDKN2AIP, PIK3CG, PPP1R11, RNF111, NFKB1, NFATC1, SGSM3, NABP1, MTMR1, UNKL, AP3M1, PIK3IP1, COP1, TRIP4, ARL16, ZFYVE27, OSBPL3, KANSL2, ZNF227, STYXL1, JAK2, IKZF1, KAT6B, BIRC6, BZW1, TRMT44, PPOX, GBF1, ZNF707, REPS1, TFDP1, FAM185A, FANCD2, DDX47, METTL21A, TRMT61B, POLD1, ADCY7, HPS5, TIMM21, ARHGEF9, AVL9, STX16, ATPSCKMT, TLE1, PTPRC, N4BP2L2, VRK3, ELOVL1, ATP2A3, SAT2, ATXN2, ZNF692, TMC8, ADSL, KRABD5, NUB1, SLC35E3, ZNF540, FRA10AC1, ATAD2, LIG1, GMFG, ARSG, NTPCR, ZGPAT, SLC4A10, APEX2, TMC6, WDR7, E4F1, ARPC4-TTLL3, MAP4K5, PTPN23, TMEM254, HPS1, OCIAD1, PPIE, PKMYT1, TBK1, GGNBP2, CCAR1, ADD1, PUM1, LTN1, ARHGAP11A, CNOT6L, RBSN, PSTPIP1, RAD51AP1, MOCS2, C1orf162, RMI1, COMMD3-BMI1, WWP1, CLEC2D, NSUN4, NNT, LRRFIP1, RAP1GDS1, OSGEP, P4HTM, MYO1F, METAP1D, PARK7, NUDT1, IL17RA, MBD1, DPH5, RRAGB, SLC25A14, HELQ, DLST, CD44, PEMT, ERC1, PATJ, GMPR2, THEMIS2, DGKA, AKAP13, WDR89, TNFAIP3, TNK2, ASB3, DDX55, SLC36A1, ALDH6A1, PIGBOS1, RETREG2, EIF4G3, DHX38, DEDD2, ZMYM6, EZH2, PGAP2, GAN

Column: Table_9.xlsx-Sheet1-GeneID; Table_9.xlsx-Sheet1-geneSymbol
Caption: Click here for additional data file
Genes (2293): SEPHS1, PICALM, ELK4, PTTG1, WDR77, DDX60L, PPP1R21, IDH1, SLC35B2, GOLGB1, DNAJB12, ANAPC16, ZBTB20, TSPAN32, YIPF1, METTL13, SEC31A, NFATC2, RBM15, PEDS1, VCPKMT, FAM162A, SLC9A9, GPR171, OSBPL8, COG5, CBLB, ZDHHC20, USP39, ZDHHC6, NUDT9, ELAPOR2, SLC10A7, ZNF683, TRAPPC8, METTL23, SRSF11, SLC33A2, TMEM273, UNC45A, CRYL1, NUP42, TRPM2, ZNF831, CALHM2, AGPAT3, ZNF675, JMJD7-PLA2G4B, ANKRD36C, FHOD1, PEX3, ITGAE, NUB1, NME6, KLRC1, RASGRP1, ELP1, SAMD9L, PRPF3, MAD2L1, DMTF1, AMACR, DYM, NABP1, MTRF1L, C19orf12, COG8, SAP30L, HIPK3, FAHD2B, TTC3, CNOT1, ZNF146, AGBL2, TP53INP1, MECR, SLC31A1, ZNF17, PDE3B, RB1, RAB37, ZGRF1, WDR70, KLRC4-KLRK1, MR1, PROCA1, ODR4, STRADA, XPNPEP3, SLX4IP, TRANK1, CLCN3, MRPL22, ATP10D, DEDD, SETX, SCLY, RFT1, FBXO21, STX2, VRK2, ETFA, TPP2, RETSAT, HEATR5B, NUMB, SMURF2, MACF1, PHACTR4, RSRP1, CD8B, HECTD1, BBOF1, RPUSD1, PPP2R5A, RMND1, CALU, ADCK5, ARGLU1, RASGRP2, SP140, BORA, TMC6, SHARPIN, SREBF1, MAP2K7, UBAP2L, SCLT1, PFKL, ITFG2, NPRL3, DCAKD, NGLY1, NSMCE4A, CHORDC1, PAK2, MKLN1, DCAF16, TUBD1, TMEM39A, DNAAF10, GFM2, BAG1, ACAP1, GLYR1, SRSF4, HERC1, NBEAL2, BIN1, WDSUB1, CCNT1, UBA7, OSBP, TMEM230, PDK1, MARCHF7, PIK3C2A, CCSER2, CLIP4, NR2C2AP, MYO9A, MCRIP2, SRRM1, CYP20A1, LSM14A, OMA1, NASP, CDK11B, CYRIB, ZC3H14, GSK3B, PGM3, NFAT5, ANKS3, TIAL1, LRSAM1, ZNF106, ING4, TRAK2, EIF3M, ZNF138, ADAM8, ARIH2, BLTP1, EXOC2, DDHD1, NUP43, PABIR3, SLC40A1, CSNK2A1, PRMT9, FOXP1, PHF12, DRAM2, PSMA5, HERC6, DDX5, RAD50, AHCYL1, ATP2C1, LRR1, NAXD, STARD4, PWWP2A, TCF7L2, CASP1, EMSY, ALDOA, DNAJC10, TAF8, SPATA13, PYCARD, CD59, DBF4B, MTERF3, PXYLP1, DGUOK, GOLGA3, NDRG2, RUFY1, RHBDD1, PPP2CA, RAB2A, GBA2, TVP23B, ARL16, NBN, IKZF5, YWHAZ, PTPN12, RECQL5, SCP2, RPE, TBC1D14, ASTE1, STAT5A, TEP1, ARAP1, ITPA, ABCA5, DENND10, CYB561D2, UBE2G1, RBM6, TMEM218, LRRFIP2, CCDC174, HLA-E, GIPC1, IFNLR1, FKBP7, NLRP1, IFT52, NLRX1, PAM, PIGU, MELK, TBL2, STX16, TERF1, CMTM3, ANKAR, LIPT1, ZNF569, EMC10, DIP2A, CCDC93, MEAF6, DNAJC13, C10orf143, FBXO8, PRR5L, ARHGAP26, TCF12, TTC24, FAS, NCOA7, TRIM37, TMCC1, NEDD1, ZBTB25, C6orf136, HEXA, RPS6KB2, TBCK, LRRC37B, PDPR, TM2D3, ZDHHC17, GPS2, MTMR8, NCOR1, CEP250, SEC24C, USP47, MTMR3, HEATR6, ZNF555, ZZZ3, NUDT22, ZNHIT3, TRIM39, MCM9, TLE2, ZNF160, DPY19L3, ATXN2L, SEC16A, BTBD10, CNOT8, ATR, PSIP1, KCTD17, PBRM1, NUMA1, ZNF211, SLC11A2, SHMT1, SLFN12L, PCGF1, EFCAB14, TAX1BP1, NLRC5, PARL, NPLOC4, CEP120, RABGEF1, HADHB, ACOX3, DGLUCY, PATZ1, HLA-F, PRRC2B, ANAPC1, ADCY3, C6orf62, IQCB1, LDAF1, SUCLA2, ZNF263, LAMTOR5, METTL15, ARV1, ANKRD13C, PSME3IP1, MEIS1, CIRBP, FDFT1, NAALADL1, SLC2A8, DTX3, SMYD3, ATP6V1A, SAR1B, SRBD1, ZNF107, UBR1, LAMTOR2, SLC25A26, POLI, TNRC6C, PLA2G6, CHURC1-FNTB, MCCC1, VILL, FBXO42, SYTL1, SEPTIN6, ECSIT, MPPE1, VPS11, ZRANB1, ZNF226, GMPPB, ANKRD10, DAGLB, MEMO1, SIKE1, LRP10, AUH, GPALPP1, NUP155, OPTN, SERPINB1, KIF2A, MAP4K1, IMMP1L, CLCC1, ZNF786, P2RX7, MDFIC, ZNF429, ECHDC2, GAPVD1, GOLM2, TMEM71, APLP2, TBC1D7, FLNB, CAPN12, CLN5, KIAA0040, ACSF3, CEP63, PTPN4, ATAD5, PAXBP1, ERP27, ABI2, PICK1, RRAS2, POC5, NTPCR, SIRT1, DECR1, TBC1D10C, TMEM107, N4BP2, LAG3, KIDINS220, BORCS8-MEF2B, SFI1, ZNF664, FYB1, RBCK1, TBC1D19, SPIN1, CCND3, GKAP1, PIGF, DICER1, ZNF30, POLM, NAPB, INTS8, DMPK, TMEM165, UMAD1, GDPD5, PPID, STT3A, ACOT8, TSPAN31, ST6GAL1, PCM1, HNRNPH1, ANKZF1, MIGA1, TRAF3IP3, RABEPK, ABCD4, STOML1, RBM34, ELMO2, DLGAP4, ARHGEF3, FLOT1, SF3B3, SLC7A6, SLC66A2, SDR39U1, SMG7, HPS5, PAN3, HERPUD1, R3HDM1, ZNF519, RNF146, BLTP2, ANKRD27, YIPF3, MPHOSPH8, DLG1, REPS1, ATP11C, IL10RA, USP25, NT5C2, PCNT, TNFSF12-TNFSF13, CRBN, ACP2, TRAF6, NIPBL, RHNO1, ZNF83, ATP9B, PHIP, FAM13B, TRAPPC10, ANK3, TLK2, ADAM15, MDM2, NUP98, DPAGT1, ZSCAN21, SHOC2, UNC13D, SRPK1, MARK2, WDR59, MBNL2, ZBP1, BRD8, HERC4, SPRYD7, LRP8, SPATA6L, IMPA1, RBM39, PRMT7, CAAP1, PCYT2, PEX16, PRPF39, PPA2, IL2RG, IFFO1, HNRNPH3, GALK2, AFTPH, SMARCA2, TRMT2B, LRRFIP1, COA8, GSDMB, CLHC1, CDK5RAP2, ZNG1A, FCHO1, GPSM2, POFUT2, TRIM26, ZNF419, AHCTF1, SAXO6, KLRG1, GPATCH8, RNF10, DCLRE1C, SRD5A3, PUM2, ARPC1A, TAP2, ZNF473, HEATR9, DENND3, ZMYM5, INO80E, NMT2, GPR132, C2CD3, STAU2, MED15, MED23, MAEA, L3HYPDH, NAT9, SCAMP3, SBF1, IKBKE, PHF7, NOD1, TNFRSF25, FUBP1, NNT, GPR137, TXNDC16, PPP4R3B, POLR2J3, HEATR5A, FBXL12, ANXA2, SCML4, NDUFAF6, CD3D, DNAJC19, MON2, ZNF28, HDAC8, LETMD1, RAD51D, SLC26A6, KIFBP, HDAC7, TARBP1, SFMBT1, ZNF567, HEXD, PRKX, ERI3, ZNF800, MPZL3, CLEC16A, GBE1, LRRC63, GPR155, PGM1, TMEM161B, RAB28, BRMS1L, RECQL4, PTPN22, ISG20, TCP11L1, CCDC88B, CAMK2G, SNRNP70, DMXL1, ZBTB49, NISCH, ILF3, TAF1A, KRABD5, RRN3, MTX2, TMEM116, ATM, PABPC1, TSGA10, CDC42SE1, CEP290, HPS4, CREBZF, LTB4R, MMD, C8orf33, ZBTB7B, ERGIC2, EED, ZNF274, FHIP2B, RBM42, RAPGEF2, PPARA, DNAJC9, OXSR1, RNASEL, MYO19, STK40, VEZT, YAF2, IBTK, JARID2, DNASE1L1, GFM1, HMGB1, ARHGEF7, HSPA14, FLVCR1, ATRX, FLT3LG, KRABD2, SUPT20H, CAPN3, TCEANC, ATF2, DHX36, KLHL8, THOC2, SAT1, STAG2, STAG1, RFX3, NTAQ1, ZBTB24, SNF8, HPS1, NBR1, IL16, DUS3L, IP6K2, CPNE1, TSTD1, EIF3H, VCF1, TMEM260, PLXDC1, RAD51AP1, PHKB, HACE1, SUPT3H, DPH5, TIA1, MRNIP, ARAP2, TANGO2, CYTH1, DSTYK, ARHGEF1, WDR41, AXIN2, DTHD1, ENO2, SP140L, ZNF529, RICTOR, SNX5, NIPAL3, GEMIN6, TSEN2, SUCO, STYXL1, TBC1D5, ZNF585A, ALG13, SLC9A8, ZNG1B, RDH13, POLD4, TPGS2, CWF19L1, MIMS1, MRPL52, EXOSC8, LMAN2L, ACAD10, AFG1L, OGG1, ATP2B4, SRPK2, BRD10, KLF3, RBM5, TMEM68, CEMIP2, TTC32, CSE1L, CORO7-PAM16, KANSL2, PTGER4, MINDY2, LRIG2, PPP2R2B, LBHD1, FBXL4, PPP1R15B, ZNF655, BTN3A3, NUSAP1, RABGAP1L, VPS18, ENGASE, PHTF1, WRAP73, PTPN2, ALG8, E2F6, SLC37A3, PEDS1-UBE2V1, RAD17, TM7SF3, FUOM, ARMCX6, XPO5, GON4L, GNLY, SLC35D1, SNX16, SH3YL1, TTC13, ZNF512, BLZF1, GIGYF2, TAF2, CHD1L, CSGALNACT2, MTRR, RWDD3, MIER1, TNRC18, PUS10, ELMOD3, THAP4, PSME4, ZNF585B, FAM111A, GATB, CCNDBP1, RABEP1, AP3M2, DYNLL1, ITPR1, KIF18B, TXNDC11, TUBGCP4, SUSD1, SLC18B1, MFF, ASIC3, GTPBP10, SWT1, NUDT2, NSUN6, MED17, FLYWCH1, LTBP4, MRPL55, SLC25A17, FER, RBM23, YIF1A, FUBP3, SUCLG2, SMNDC1, SOAT1, PEX14, ALG5, CKLF-CMTM1, CDC26, RNF135, CCM2, ODF2L, CTPS1, MTFMT, POM121, CASP2, SIDT1, GTF3C2, SYNE1, ZMIZ2, ERLIN2, ARID3B, TUT4, CENATAC, OSBPL2, PCCA, COA4, SPATS2L, MTF2, ERCC8, LCK, VTI1B, CEP164, ANKRD12, ACACA, RAD51, HIRA, SREK1, MYOM2, RPS5, AP1G2, ARRB2, PARP15, ABHD11, WDR35, REXO4, SMN2, ENO3, NOC3L, TRIP11, AASS, PTBP3, UBE3A, CCNT2, ASB3, PIAS1, HMCES, BRD7, SEL1L3, UGGT1, EOMES, RCOR3, RNF121, PIP4K2C, FRA10AC1, CEP162, FAAH2, TMEM175, BMAL1, TMBIM1, THUMPD2, HSPBAP1, OPA1, CDC16, ABCC10, EDC3, ABCB6, UBR3, RPS24, CDC42, ARHGAP33, COX20, PNISR, MTHFS, TRAPPC2, KIFC1, KIF27, SEL1L, ANKRD11, C1orf50, GIT2, FRMPD3, IKBIP, INTS6, HIRIP3, ARPC2, CCP110, TENT2, SLC68A1, MYNN, WDPCP, RAB9A, NFKBIZ, DTNBP1, DCTD, HLA-B, NIPA2, METTL2B, ITGB7, POLG, SRSF3, CENPK, SFXN2, DCAF17, ERAP2, TMEM237, AGAP1, EEF1D, PIK3CG, MYEF2, IDH3A, SAMD3, SUPT6H, POC1B, CELF1, VNN2, TRNAU1AP, NSL1, CSNK1D, AOAH, GBP3, TRIP13, LARP7, USP8, NCAPG2, COPS7B, WDR20, UBE2J2, ERMARD, ARMCX5, NUP85, GDPGP1, TP53, DUSP6, INTS9, MTERF4, AARSD1, AMIGO2, NUP205, RELCH, ZNF79, PCNX2, N4BP2L2, PACSIN2, ZSCAN9, LEPROTL1, PABIR2, SLC9B2, WWOX, MED13, SKP2, C10orf88, DNM1L, UBR4, SCO2, IPO7, P4HTM, STAMBPL1, SP2, RNF170, TSLIG1, ETV7, TATDN1, PITPNB, ZNF692, GABPA, SUDS3, RALGAPB, CTDP1, TMEM38B, ISYNA1, DONSON, TBCD, SEMA4F, HDDC2, SIGIRR, ZW10, SRSF6, RUFY3, RNPEP, VPS8, TMEM214, IRAG2, NUBP1, ZNF227, PRR3, RBM17, RHOT1, ATP5MF, ATG13, CCDC15, PARP3, SMARCA4, GLIPR2, KRIT1, MTO1, GATAD1, PEA15, FOSB, TRAF5, VPS13A, ZNF584, TM2D1, FBF1, IL4R, CCNC, SASH3, PRPSAP2, ADAM17, LDLRAD4, TUT7, ATG12, KANSL3, DNAJC2, PPIP5K2, WDR26, TMEM254, CNOT10, PHC3, RAB5IF, CCNL2, PRDM4, TMEM41A, NLRC3, ATP7A, USP28, USF3, OBSCN, LONP2, GANAB, SPOP, GALNT6, ZNF418, BAZ1A, KCNA3, NEMF, ZNF559, ASH1L, CYB5A, GPR18, MYO1G, POLR2D, NEK1, PABPC4, PTP4A2, ATP5MG, KTN1, CCDC18, TMEM126A, HYCC2, KIAA1191, IFT88, MTMR12, GPBP1L1, PFN1, RASSF7, PPP2R5C, RABL2B, EXOSC9, NSD1, SMG5, TRNT1, DIABLO, ROBO3, WASHC2C, MRPL43, NSUN2, ATP8A1, NDST2, PTPA, BLOC1S6, RBL2, TCAIM, DPEP2, VAPB, DHODH, PPP6R3, DESI1, NECAP2, FAM78A, KLHL12, RNF14, HMGCS1, PIP4P2, PTK2B, CHD8, MBP, ACCS, UBXN4, GLRX, ZUP1, INTS13, CAND1, ARID4A, MTMR1, UBE4B, HNRNPA1L2, TRIM21, POMGNT1, BCAT2, SLC25A16, ZNF140, PIGQ, RWDD2B, LIG1, TEDC1, NDUFB3, TFCP2, ADGRG1, TRIP12, CCDC66, COQ3, ZNF350, PXN, AGTPBP1, METTL26, TESC, ALG1, YPEL5, REPIN1, NPIPB9, STAU1, TTC31, U2AF1, ZNF691, RNF213, AGO3, CAPN15, PIK3IP1, CA5B, TBCEL, PLPP5, GMIP, NPEPPS, RSPRY1, GUSB, ZNF611, BPHL, FBXO38, ACBD5, CANT1, LAMP2, TAF6, POLR3D, HACL1, NLRP3, FBXO25, LYPLA1, SERPINB6, CDCA3, CD53, MBNL1, ZNF326, ZHX1, CCDC144A, ZNF606, TARBP2, MTERF1, ZFYVE19, DELE1, SCAPER, KCTD20, SPTLC1, NCAPD2, SLTM, NCOA1, NEK4, MYBL1, DTX2, SLMAP, SCAI, DAXX, KAT6A, HAUS2, TADA2A, ANGEL2, TBC1D22A, ICE2, KIF23, ARHGAP10, LUC7L, MIDEAS, CCT5, MGRN1, AHI1, ATAT1, XRRA1, ACD, PPOX, PDS5A, CDK5RAP1, EEA1, PATL2, CAMKK2, ZEB2, CNOT6, RBSN, CD226, EPSTI1, TMEM154, SMAD5, MRPL32, FBXO34, YTHDC2, THEMIS2, PHC1, ZC3H11A, LPAR2, MED14, U2SURP, MTRF1, NRDC, LIAS, CD47, VPS13B, EPS15L1, FCRL6, MICAL1, TIMCC, RANBP3, PARP6, PPARGC1B, RNF166, TMX3, WDR27, TNRC6B, GMFG, TOPBP1, HBS1L, SLC25A19, SLCO4A1, CDC5L, WDFY1, FCSK, SDCCAG8, NCALD, IFI44, SNRPA, APOL2, SLC2A6, API5, SPTLC2, SLC39A9, PPIG, PLEKHA3, AKIP1, CTC1, ANKMY1, GRIPAP1, AGPAT4, DAZAP1, TRIM4, HRAS, DCP1A, PIBF1, LCMT1, DDX49, SRSF2, MCOLN2, MAMDC4, RNF111, DNAJC24, DENND4A, GRAMD2B, ATG4B, IDH2, CEP20, R3HCC1L, ZNF438, OXNAD1, KCTD10, LTB, CASP8, GLMP, MDGA1, PHYKPL, ZNF573, TTC27, ALG3, NAGPA, BKGD, SMARCAL1, NBPF15, RWDD1, RPP38, BAZ2A, ZNF287, DNAAF2, YJU2B, FAM221A, LYRM1, IFT20, TTC38, ERCC6, RORA, SLC71A1, RPN1, CEP85L, RHOH, PSTK, CCR6, LCORL, MITD1, KDM8, KLHL42, MTOR, GNPDA2, SLC75A1, HAPLN3, TTC39C, AGO4, ADAT1, RNF24, ZFYVE27, TMUB2, HIKESHI, PPP6R2, ZBTB17, MYO15B, MORN3, DGKA, SHISA5, OFD1, ATP13A3, TTC14, MAP4K4, TCTN1, CLK4, RNPC3, GPSM3, MVD, APTX, LIMD1, DHRS3, RFC1, PEX26, USP15, SPIDR, TWF2, ATP5MK, PYROXD2, EHMT1, COP1, SCARB1, KIAA0586, DDX39A, PABPC1L, BRD3, DHDH, PPP1R12B, ASPH, LYST, INTS10, MPZL1, TET2, THOC1, AMPD2, BIN2, INTS12, TTI1, RABL2A, NETO2, ABI1, REX1BD, SNX17, SETMAR, ZMYND8, GCNT1, PAPOLG, PYM1, NUP153, EZH2, PPARD, TMEM222, SENP7, ANKRD13D, KEAP1, KLC1, EGLN2, PIGB, RTN4, CLIP1, TOMM34, RBM28, FYN, AZIN2, ACLY, PHLDB2, ZNF644, GSTM4, SH2D3C, GAB3, TANK, ZNF76, BOD1L1, FBLN2, SEMA4D, PPM1D, PRR14L, ERAP1, SLC33A1, ANKRD28, ZNF71, ABHD17A, NPRL2, KCNMB4, BCAS4, ZEB1, COPS3, EIF4G1, SMG1, AMPD3, FAM222B, ZNF346, ERBIN, TOGARAM2, RBM4, NEK10, INTS4, TTLL5, SUGP2, ARL5A, CCDC7, ZNF550, SLAMF1, DNAJC7, HNRNPAB, MVK, PCBP2, RIF1, SLC25A43, IKZF1, ACAP2, FRYL, EWSR1, CAMK1, NOL10, BTLA, NAP1L4, PIGT, DUSP18, DDX19B, CAMKMT, ZNF248, KIF5B, JADE2, TBCE, DYRK4, SENP6, LCOR, GBF1, ANXA11, STRBP, ENPP5, UBE3B, CACFD1, COMMD4, CHFR, SLC9D1, TMEM267, TADA3, DENND1B, SETD2, ZFP82, KMT5B, TASOR2, OTUD5, ZMYM6, GLT8D1, SIRAL2, RAB11FIP1, RNFT1, PDXDC1, LRRC27, TOP3B, TOM1, GGA1, TNRC6A, CHD6, TTPAL, CHD2, CS, TMEM50B, UTP18, ANAPC7, TNKS, METTL22, WDR45B, GSAP, RPS6KB1, SLC25A12, XRN1, HM13, CX3CR1, TNFAIP3, RC3H2, IMPDH1, EDEM2, DOK2, PAAF1, RO60, SH3TC1, LIN37, PRIMPOL, YEATS2, RTTN, CDKAL1, VIPAS39, KLHDC4, EAF1, GPATCH11, DPH7, PCBD2, MEF2A, TPRA1, IFI16, NMRK1, ANKRD26, ADHFE1, CDPF1, MACO1, DGKZ, ZNG1E, ICOS, CDC14B, PET100, KRI1, PCGF5, MIS18BP1, AARS1, ESYT2, MBNL3, ERC1, ZNF91, ATF7IP2, SELENOO, SMUG1, PTTG1IP, NMI, SMCHD1, DGKD, TMEM106C, FHIP1B, ZNF558, RPRD2, LPP, AUTS2, CARF, FBXW11, TNFSF8, TNPO2, RASSF1, CERT1, IDE, NIPSNAP2, TARS2, MAP3K1, DTWD1, TMCO4, ITPRID2, RBMX, ST3GAL5, PAK1IP1, YDJC, ARHGEF2, LRCH3, ZNF133, DCAF13, EPC1, ITGB2, CNEP1R1, GUCD1, DNAJA2, RAB29, IKBKB, DENND4C, ANKLE2, RCBTB2, DHRS12, SETDB2, REV3L, AAGAB, IL15, CAP1, RMP64, MGA, CLK3, ARHGAP27, C2CD5, BRPF1, LMF2, TAPBP, SNX19, CPTP, YTHDC1, FAHD2A, WBP1, ZNF33A, UPP1, OSGEPL1, HDAC10, HMGN3, PEAK1, PRPF40A, PPP2R2D, ATG16L1, SLC67A1, RMDN1, PPP6C, KCNQ5, ANKRD36, BRD9, CNOT2, NARF, SFT2D1, THYN1, LRRN3, WAPL, CASP8AP2, SYNRG, CEP83, SP100, MRPS31, NXPE3, ZBTB40, PAF1, PTRH2, DENND6A, PLEK, ERAL1, CRYZL1, RGS5, PTPRC, VPS39, NEU1, ARSK, UBL7, RXYLT1, NBPF12, TBC1D31, MAP3K8, USP48, MPHOSPH9, UBA3, TUBGCP6, CCDC69, PPIA, EXOC7, PCNP, ZFYVE16, SIN3A, ZCCHC17, ENTPD4, ADRM1, TPT1, PIGS, FXR1, TYSND1, EXOG, MAP4, RNF13, PLPP1, ZNF761, CLEC2D, LGALS9, PEMT, FAM107B, PPP3CC, NDRG3, IL6ST, LAP3, TOP6BL, MTG1, SP110, CDK10, MAPKAPK5, ZC3H7A, DLEC1, CEP43, PAN2, CAPRIN2, WHAMM, WDFY2, CD46, USP4, CPQ, SECISBP2, UBTF, POLL, MFSD8, ZNF827, XPA, CC2D1B, TDP1, LRRC42, GOLGA4, LGR6, RAD54B, GTSF1, RSRC2, NUP133, NDUFA11, C1orf162, SZRD1, SAT2, CDC6, PSMC6, ZNF33B, LPCAT4, TSPAN14, ZNF551, ADPGK, SLC25A40, GALE, TDG, ZNF600, FIRRM, NQO2, CMC2, CARNMT1, METTL3, TSN, MTHFD2, PTS, NT5C3A, HMGCL, HTT, ZCCHC8, VPS33B, AUP1, CEP78, HAUS4, STIM2, KMT2A, NME7, SLC17A9, CSPP1, ZNF621, BUD13, KAT2A, FBXL3, C11orf21, MAGED1, SAR1A, CKLF, USP33, ARHGAP30, SIRT2, VTI1A, PRUNE1, BCOR, SOCS4, GALT, PATJ, ARID4B, ARMH3, TTC16, IFI44L, ZNF182, ATAD2B, PRPF38B, HDAC5, FKBP4, OSBPL3, ZNF197, KLHDC10, KLHL7, FIP1L1, SLC38A6, DHRS4L2, MANBA, NR2C1, TAF15, TRERF1, RHOG, UBXN2A, GABPB2, ZNF468, PALM2AKAP2, POFUT4, NOP16, SGCB, ZNF3, DEPDC1B, TCERG1, VSIG4, DIMT1, IMMP2L, PDCD11, PREP, ASL, AASDH, CASP6, MORF4L2, TMEM168, SLC38A1, HNRNPD, FGR, TULP3, KMT2E, PCF11, GIMAP8, PGS1, BIN3, RALGAPA1, RILP, SRSF10, ANAPC4, BRCC3, MCUB, LRRCC1, RDM1, GCSAM, RBIS, PTGDS, ZZEF1, MAPKAP1, CNTRL, PRC1, CATSPERB, EPHB6, ZC3H13, BOD1, PMF1-BGLAP, DMKN, POLB, CHCHD6, MKS1, OTUD6B, NFIC, NAAA, THEMIS, MYLIP, KLHL24, SELENOI, ARID5A, BPTF, NCOR2, FYRD1, PRKAG1, WDR37, USPL1, ACP5, GSTK1, COG7, ZNF875, STARD3NL, LMO7, ARNT, EXOC6, NHLRC3, DERL2, NFYC, TEFM, WDR89, ABHD3, URI1, MAP3K7CL, POLDIP3, FAM228B, LMF1, OIP5, CEP57L1, KPNA6, FBXL20, BRAF, ELOC, TMEM185A, TIMM17B, MBD1, MCM6, RNF145, CBY1, CASTOR1, ZNF507, UBXN11, TRAPPC9, CSGALNACT1, TRPV2, SYTL3, DUSP11, KLHL3, NADSYN1, FNDC3B, CHEK1, MX2, EZH1, MKNK1, DDX19A, CD27, PRMT2, ZNF195, SIRT7, CDC42EP3, SETD9, XKR8, PRKRA, SMYD2, LAT, ABHD10, ITGB1, BAZ2B, ENOX2, TOR1AIP2, ATP6V1H, DEDD2, PIGN, PDCD4, SEC22C, CAPRIN1, GABPB1, RITA1, GLB1, PHF19, SSH1, ARHGAP11B, SMARCC1, TGFB3, TATDN2, BCR, PDE8A, LST1, COPA, CXXC1, STAM2, PRKAR2A, PIKFYVE, CFDP1, CHMP2B, BTN2A1, RABL3, CPLANE1, RAD23A, CHCHD7, ZNF266, APOBEC3H, NUBPL, EIF3E, DPP8, SPG11, PCSK7, MCL1, TRMO, DAPP1, ANKRD17, FAM171A1, FAM120B, GK5, MTRES1, NBPF8, KIZ, PSAT1, ARMH1, JMJD1C, UTP25, INPP4B, IVD, STAT6, DYSF, MLLT10, CARD8, DNAAF9, SDHAF2, PRKAB2, PBDC1, NUP54, BECN1, REXO2, MCTP2, TRPS1, R3HDM4, PARP9, LPCAT1, TSFM, SLC36A4, FAM32A, SPTAN1, ZNF74, PGAP2, YBX3, DRC4, MRPS18C, ZNF26, FANCA, SESN1, FAM114A2, CD6, EIF4G3, DESI2, ARPC4-TTLL3, RNF185, EP400, TRIM41, CASK, KRCC1, SHLD2, MADD, ZKSCAN5, ANKRD36B, SMAD4, MTMR6, COPE, KMT2D, ICAM3, MBTPS1, VCL, GGA2, LNPK, EEF2KMT, REV1, ZNF586, MTMR2, PMM2, RARG, PTER, DZIP3, RALGAPA2, TSPAN2, TAPT1, UBE4A, PMM1, CLYBL, HIPK1, POU6F1, RBL1, FNDC3A, CAPN10, CMC1, SPRYD3, QTMAN, GCLM, TTC39B, OGA, SF1, DNASE1, MYCBP2, HMMR, SREBF2, TAF11, VPS53, REXO1, AGAP4, AP5Z1, ZSCAN32, SPOPL, DCAF6, ZNF789, FAM193B, GCC2, IFIT1, CREB1, AP4B1, FNTA, ARFIP1, ITGB1BP1, PFDN5, KDM6A, SFMBT2, KLHL18, ARSG, APOBEC3D, MTR, OXLD1, FASTKD4, TTC17, MLH1, ERMP1, PLGRKT, ZNF273, CGGBP1, TIMM50, KPNA1, FBXO4, SUSD3, POLR3A, MKRN1, PTPRA, PDCD6, CUL9, SGMS1, DNHD1, DTYMK, DNAH1, TMEM184C, FASTKD1, TCTN3, TFIP11, GNAS, FIG4, COA1, P2RX5, CEPT1, AARS2, ATP6V0D1, ZHX2, CCNL1, MTIF3, B4GALT4, IFT46, FARS2, UBR2, PLCB2, LTBP3, SLC25A13, ICAM2, TRAPPC13, SMAP1, FGGY, TMEM135, MBD5, CABIN1, MZT2A, PCSK5, PIGG, ZNF44, PXK, NFATC2IP, NAA25, IRF1, ASCC2, MIEF2, NIPSNAP3A, GIPR, AKAP11, RIPOR2, PREB, IPO8, MGLL, ELF1, PPP1R12A, ITSN2, LTAP1, TC2N, CAST, DNAJB14, MFGE8, PSPC1, CLK2, LTN1, ZNF442, CPD, BTD, BFAR, ATXN2, NEK9, ING3, RPAIN, UBP1, IAH1, DPCD, ADGRG5, MINDY3, CPT1B, TUBG2, ACIN1, TCOF1, AGMAT, DMAC2, HLCS, LRRC23, BABAM2, MXI1, NT5C, ARL13B, NIN, SEC13, VPS13D, DYNLT2B, SNX10, NHERF1, ENOSF1, THTPA, CD44, SLC35B3, SLC23A2, ITGB3BP, CNPY3, GLS, U2AF1L4, TSLIG3C, SLC38A9, PMS1, IL21R, DEPDC5, ZSWIM8, APEH, ITCH, COX11, TBC1D17, KAT2B, ITPRIPL1, CCDC32, SAMD4B, TOGARAM1, ZNF280D, SGSM2, PDLIM1, LUC7L2, PIGK, HAGH, UBAP2, TUG1, RCC1, BCKDK, DTNB, SHC1, XPO6, LCLAT1, RAB3GAP2, HDAC3, DRG2, SLC20A1, CREM, TFB1M, ATP2B1, SMARCC2, SARDH, SYCP2, CLK1, ENTPD5, CCL4, RNF216, HIVEP3, ZNF480, TM6SF1, ZDHHC21, DROSHA, SEC31B, CD96, PCK2, HMGN4, GLMN, ZNF568, CRYZ, FMR1, BAZ1B, MLH3, HELZ, PHF20, KIF19, FBXW7, POLK, TTC21B, CEACAM21, SMU1, CFAP44, LUC7L3, TBCCD1, FAABTP, CEP57, GUF1, FYCO1, TVP23C-CDRT4, SETD5, DDX59, ABCA7, POMT1, ACAD11, C5orf34, BCAS3, PRMT1, ZNF708, TBC1D25, NDUFA8, LSS, C1GALT1, KMT2C, DCUN1D4, GOLGA8A, TOM1L2, INTS2, RSF1, IKZF2, GPR107, THUMPD1, SPG7, NRM, NAA16, DDX50, AMBRA1, POGLUT1
